Source: Rummagene, which extracts columns of genes from supplementary tables. Genes are given as human symbols even where the study used another organism, and not in the table's order.

Genes (22): ADRB2, BMPR1A, CD40, EPHA2, EPHB1, FCAMR, ITGB8, KIT, KLRB1, MRGPRX3, NPR3, NRP2, NTRK1, OLR1, OR10J5, OR12D3, PTGFR, PTPRO, RYK, SDC1, TEK, TNFRSF18
Column: jci-134-181368-s097.pdf-0-Unnamed_0

Paper: PMC11563673
